Paper: PMC4361267
Source: Rummagene, which extracts columns of genes from supplementary tables. Genes are given as human symbols even where the study used another organism, and not in the table's order.

Column: v1.xml-Table_2-Genes
Genes (10): BTK, LYN, EGFR, LCK, SRC, ABL1, KIT, ITK, ABL2, SYK

Column: v1.xml-Table_3-Gene
Genes (13): MAPK14, LCK, ERBB4, ABL1, EGFR, BTK, ABL2, SYK, MAPK11, ITK, SRC, LYN, KIT

Column: v1.xml-Table_4-Gene
Genes (14): LCK, MAPK11, BTK, ABL2, SRC, LYN, ABL1, ITK, SYK, KIT, MAPK14, EGFR, ERBB4, BRAF

Column: v1.xml-Table_6-Primary
Genes (5): ABL1, ERBB2, KDR, EGFR, KIT
